Gene lists read by software from the paper's tables and supplementary files (Rummagene). Names were converted to human gene symbols, whatever the organism studied; row order is not kept.

Genes (18): ADK AKR7A2 ALG11 CA6 CDYL2 CTRB1 ESD GNB1L GSTT2B GTSF1 HENMT1 IFI30 KLK1 MAEL PHPT1 PRSS1 RPP14 SELENBP1
Column: elife-101967.nxml-Table_4-Human_ortholog

Paper: PMC12014135
